Paper: PMC5706805
Source: Rummagene, which extracts columns of genes from supplementary tables. Genes are given as human symbols even where the study used another organism, and not in the table's order.

Column: oncotarget-08-93404.nxml--Protein
Caption: immunohistochemical analysis of 91 SPNs, 51 PDCs, and 48 NETs are shown in Table **2**  Expression pattern of 6 markers in SPNSensitivityBeta-cateninARLEF1TFE3FUSWIF-1Total
Genes (5): TFE3, WIF1, LEF1, AR, FUS
